Gene lists read by software from the paper's tables and supplementary files (Rummagene). Names were converted to human gene symbols, whatever the organism studied; row order is not kept.

Genes (18): RELN, SCN1A, OPHN1, MECP2, KHDRBS2, ARSD, SCN2A, SYNE1, CTNNA3, HYCC1, NRG3, SYN3, HTR2C, TGM6, CNTNAP2, RYR2, ABCF1, GRID2
Column: life-12-01425.nxml--Related_Brain
Caption: [50,60,69,70,71]. Then, a few genes were further validated by performing PCR and additional sequencing (**Table 3**)  Genes containing new L1 insertions that are identified in the genome of patients with brain disordersDAB1IntronicDLG2ExonicGPHNCTNNA3ERI3Intragenic

Genes (5): DAB1, GPHN, DLG2, CTNNA3, ERI3
Column: life-12-01425.nxml--Gene

Paper: PMC9505610
